Paper: PMC7164201
Source: Rummagene, which extracts columns of genes from supplementary tables. Genes are given as human symbols even where the study used another organism, and not in the table's order.

Column: 12944_2020_Article_1261.nxml--Official_Symbol
Caption: genes involved in lipid metabolism, and 41 lipid metabolism related genes were obtained (Table **2**)  Target genes of Hsa-miR-30b-5p that were related to lipid metabolism predicted by starBase and miRDBLYNPPARGC1ANT5ELCLAT1BCL11BNUS1MYO5AIRS2PI4K2BERLIN1GPCPD1CYP24A1PLA2G12A
Genes (14): ADRA2A, DGKZ, DOLPP1, ELOVL5, HYCC1, IDH1, IP6K3, MBOAT1, NR5A2, NRBF2, PDSS1, PER2, PIGA, VAV3

Column: 12944_2020_Article_1261.nxml--Official_Symbol_1
Genes (14): B3GNT5, CAT, CEACAM1, CERS6, GATA6, IRS1, LARGE1, PIK3CD, PIP4K2A, PIP4K2B, PLAGL2, SIRT1, SNAI1, ST8SIA4

Column: 12944_2020_Article_1261.nxml--Official_Symbol_2
Genes (13): BCL11B, CYP24A1, ERLIN1, GPCPD1, IRS2, LCLAT1, LYN, MYO5A, NT5E, NUS1, PI4K2B, PLA2G12A, PPARGC1A
